Paper: PMC12404994
Source: Rummagene, which extracts columns of genes from supplementary tables. Genes are given as human symbols even where the study used another organism, and not in the table's order.

Column: 41591_2025_3833_MOESM3_ESM.xlsx-S10_LASSO_Protein_Weights-Unnamed_2
Genes (28): ACHE, ARRDC3, BCAN, CD93, CPLX2, GLIPR2, HPGDS, HS6ST3, IMPA1, LTA4H, NPTXR, NRCAM, PFKFB1, PRL, PRR15, PSG1, PTHLH, RBBP9, RBP1, RDH16, SELENOW, SH3GLB1, SLITRK1, SPC25, STC1, STX1A, TNFRSF13C, VAT1
